Gene lists read by software from the paper's tables and supplementary files (Rummagene). Names were converted to human gene symbols, whatever the organism studied; row order is not kept.

Genes (79): RECQL4, FASTKD4, SNRPA, KIF18B, SLIRP, NOP2, MRPL22, KPNA2, LARP1, EXO1, SRP19, PRELID1, RFC4, LYAR, SPDL1, BIRC5, CDCA4, CIP2A, CDC45, FANCB, DAZAP1, BRI3BP, RUVBL1, CDCA5, TACO1, NCAPH, MRPL12, CENPN, SRM, BUB1B, DNAJC7, DBF4, PDSS1, EXOSC4, NOC4L, DEPDC1B, NCLN, CDC20, HARS1, GPRIN1, PTTG1, KIF20A, NSUN5, CENPW, PTBP1, TCERG1, GRK6, CDC25C, MRPS17, SNRPD1, LRR1, KIF18A, CCNB1, LMNB1, POP1, NOP58, CCDC137, SFXN1, DKC1, CDT1, ORC1, DDX39A, PRR7, RBM19, DDX56, PKMYT1, RAD54L, TCOF1, MRTO4, CENPH, AURKB, POLD1, HJURP, RPL26L1, SLF1, NUDT1, HNRNPAB, RNASEH2A, NOP16
Column: aging-14-203852-s005.xlsx-BLCA-pretty_label_a
Caption: STAD, and UCEC within the context of genomic coordinates. Detailed data are listed in **Supplementary Table 2**

Genes (107): CCNB2, PLK1, KIF2C, PPAN, NOP16, SUV39H1, MCM7, ATAD3A, MRPS5, CDC45, SNRPA, PDAP1, PIMREG, MYBL2, CHAF1A, ANP32B, KIF18B, SPDL1, RBM38, CDC25C, AURKB, MRPL12, EXO1, GRK6, SNRPD1, HAUS5, MCM2, DDX39A, ALYREF, PTTG1, HMGA1, FEN1, CDC20, NUDT1, CCDC137, PDCD5, FLAD1, CDCA3, PIF1, DKC1, HAUS8, DDX11, PUS1, CCNE1, EZH2, RRP9, NDC80, PFDN6, ESPL1, ADRM1, HAUS7, LMNB1, CPSF4, KIF20A, MIIP, MRPL11, RRP1, RNASEH2A, CENPW, BYSL, MND1, CTU2, SAFB, PFDN2, ATAD3B, SKA1, DDX49, FANCA, HNRNPAB, LMNB2, NELFE, ORC6, DAZAP1, RAD54L, PSRC1, RUMY2, PKMYT1, RFC4, NAA10, MCM3, KIFC1, CCNB1, RECQL4, NUF2, PPM1G, HMMR, CDCA8, ECE2, CDC25A, FOXM1, FASTKD4, RBM10, MXD3, LYAR, BAX, CDT1, E2F1, ILF3, POLD1, NOP2, SRRT, CCHCR1, NASP, HJURP, TACC3, TCOF1, RCC1
Column: aging-14-203852-s005.xlsx-BRCA-pretty_label_a
Caption: STAD, and UCEC within the context of genomic coordinates. Detailed data are listed in **Supplementary Table 2**

Genes (23): TRIP13, TOMM40, CDK1, TRMT61A, UBE2S, CCNB1, TCOF1, TONSL, TRAIP, UTP14A, WDR4, WDR46, TOP1MT, ZC3H18, TROAP, CCNE1, TPX2, ZNF695, MSH2, UBE2C, UPF3B, TIMM44, TUBA1C
Column: aging-14-203852-s005.xlsx-BRCA-pretty_label_b
Caption: STAD, and UCEC within the context of genomic coordinates. Detailed data are listed in **Supplementary Table 2**

Genes (7): PDCD11, SAFB, POLE, ILF3, TCOF1, RBM19, SRRT
Column: aging-14-203852-s005.xlsx-COAD_READ-pretty_label_a
Caption: STAD, and UCEC within the context of genomic coordinates. Detailed data are listed in **Supplementary Table 2**

Genes (39): TCOF1, PRRC2A, AATF, PDCD11, SRRT, TAF15, SPAG5, RBM19, HNRNPU, POLR1G, DNAJC2, BAZ1B, DNAJC7, RRP12, TCERG1, BMS1, KPNB1, GPATCH4, SAFB2, ILF3, CKAP5, ACIN1, SSRP1, ODF2, LARP1, EIF5B, NUCLEOLIN, EWSR1, NSD1, SAFB, MKI67, CENPF, IK, KRI1, PNN, MDC1, GEMIN5, NOP58, HNRNPA2B1
Column: aging-14-203852-s005.xlsx-CRC-pretty_label_a
Caption: STAD, and UCEC within the context of genomic coordinates. Detailed data are listed in **Supplementary Table 2**

Genes (65): PLK1, CCDC86, NOP2, FUS, HNRNPAB, PUS1, SRRT, CDT1, HMMR, KIFC1, MCM10, LYAR, GINS1, SFPQ, LMNB1, NUDT1, CDCA3, PKMYT1, RAD54L, CHAF1A, SPAG5, NUCLEOLIN, LAS1L, CENPA, CENPN, MRTO4, RRS1, RECQL4, BIRC5, HNRNPM, CCT7, CHTF18, RNASEH2A, CCNF, PTTG1, LMNB2, CDC25C, AURKB, KIF20A, DKC1, MYBL2, KIF18B, CENPH, TACC3, KIF22, SUV39H1, G3BP1, HASPIN, PA2G4, RCC1, CLSPN, CDCA4, CDCA5, POLD1, CCNB1, CDC20, AUNIP, DAZAP1, PPM1G, TEDC2, ORC6, HROB, HAUS7, TCOF1, FEN1
Column: aging-14-203852-s005.xlsx-ESCA_STAD-pretty_label_a
Caption: STAD, and UCEC within the context of genomic coordinates. Detailed data are listed in **Supplementary Table 2**

Genes (9): TFAP4, UHRF1, VRK1, TPX2, TOMM40, TROAP, TCOF1, TONSL, UBE2S
Column: aging-14-203852-s005.xlsx-ESCA_STAD-pretty_label_b
Caption: STAD, and UCEC within the context of genomic coordinates. Detailed data are listed in **Supplementary Table 2**

Genes (128): RPAP1, FAM50A, CCP110, DNAJC7, RAD54L2, HNRNPM, LMNB1, CPSF6, GNL2, CAD, DKC1, NOLC1, LARP1, ABCF1, NUP50, LMNB2, PHF8, MEN1, SSRP1, BAZ1B, SUPT6H, BICD2, HNRNPA2B1, EWSR1, PPRC1, PRRC2B, CPSF1, NOP2, RBM10, GOLGA2, HIF1AN, CEP162, MORC2, RANGAP1, ARHGEF11, MAST2, CHD4, KPNB1, NUP62, PAXIP1, MKI67, SMURF1, SFSWAP, RRP1B, SMG7, SLC5A6, NIPBL, RFWD3, NASP, KMT5A, SEC24C, BAG6, MED12, SRRM1, MCM3, BMS1, HNRNPU, DDX42, SMARCC1, FAM20B, RRP1, MLXIP, SFPQ, DHX16, EIF3A, NCAPD2, MAD1L1, DHX30, RBM14, MAML1, BCOR, SART1, POLR3E, JRK, EDC4, BRD2, PELP1, NFATC3, HELZ, DHX38, KPNA6, BRD9, RBM15B, MARK2, PCSK7, GOLGA3, CDR2L, REXO4, MYBBP1A, HGS, HCFC1, PRRC2C, EIF5B, AKAP8L, MDC1, MSL2, CIZ1, TCOF1, RRS1, GCN1, DAXX, PWP2, PPM1G, EIF3B, PDCD11, ANKLE2, ACIN1, LAS1L, NUCLEOLIN, CCNJ, ODF2, TACC3, ANAPC2, FOXK2, SMPD4, ILF3, KDM2A, SAFB, SUPT16H, DAZAP1, HNRNPAB, RPRD2, SMC1A, AATF, CHD3, PABPN1, BRPF1, EP400
Column: aging-14-203852-s005.xlsx-GBM-pretty_label_a
Caption: STAD, and UCEC within the context of genomic coordinates. Detailed data are listed in **Supplementary Table 2**

Genes (42): HNRNPAB, TCERG1, CDC25C, PKMYT1, MELK, FANCA, KIF18B, SNRNP70, IK, CCNB1, RECQL4, CDT1, CDC23, CCNF, DBF4B, TCOF1, POLD1, MKI67, GRK6, KIF20A, LARP1, MAML1, SRRT, KIF2C, CLEC2D, TACC3, CDC20, G3BP1, BMS1, PTTG1, HSPA9, HMMR, ATAD2, KIFC1, GEMIN5, LMNB1, SNRPA, RBM22, HARS2, CDC25A, NASP, NPM1
Column: aging-14-203852-s005.xlsx-HNSC-pretty_label_a
Caption: STAD, and UCEC within the context of genomic coordinates. Detailed data are listed in **Supplementary Table 2**

Genes (7): CCNB1, TRAIP, TONSL, WDR55, CASP7, TCOF1, UIMC1
Column: aging-14-203852-s005.xlsx-HNSC-pretty_label_b
Caption: STAD, and UCEC within the context of genomic coordinates. Detailed data are listed in **Supplementary Table 2**

Genes (89): PMM2, RRP1, TCF3, TCOF1, RHBDF2, RAVER1, NCKAP5L, FBXL6, MED15, EFHD2, DHX37, MYO9B, RRBP1, ASCC2, ATXN2L, AGAP3, REEP4, KRI1, PTTG1, PUS1, NOP2, SH3BGRL3, TACC3, MORC2, DGKZ, MOGS, RECQL4, DDX56, NCLN, SFSWAP, SRM, KCTD13, BICRA, CCM2, PML, ADRM1, GRAMD1A, QTGAL, RBCK1, MXD3, SART1, DDX39A, APOL2, BRD9, DPP9, CAPN15, HNRNPAB, ABCD1, SMPD4, DDX41, MYBBP1A, HGS, E2F4, AXIN1, PPP6R1, FBRS, REXO1, DHX34, DTX2, SBNO2, JAK3, E4F1, ANKRD13D, SF3A2, PRKRIP1, KIF18B, FBXL19, NOP56, PPAN, DAZAP1, NUDT1, SNRPA, GRK6, STX4, CCDC137, CHFR, IRF3, OGFR, NUP62, PTBP1, CDCA3, B4GALT7, DLGAP4, NOP16, GPRIN1, ARFGAP1, SETD1A, HMGXB3, HSF1
Column: aging-14-203852-s005.xlsx-KIRC-pretty_label_a
Caption: STAD, and UCEC within the context of genomic coordinates. Detailed data are listed in **Supplementary Table 2**

Genes (91): FANCI, MTFR2, CDC25A, TACC3, POLR3C, G6PD, RBM22, TCOF1, TICRR, CDC20, CDCA3, SPC25, RNASEH2A, CEP55, EME1, SMYD5, PSMC3IP, MXD3, SNRPA, NAP1L1, CENPM, CENPH, NUDT1, STIP1, SKA3, MKI67, KIF4A, HJURP, TCF3, POLD1, NR2C2AP, AATF, DTL, PCLAF, CENPA, RAD54L, NUF2, BIRC5, ORC6, SF3A2, NEK2, CDK4, KIFC1, NCAPG, HROB, CDK1, CCNB2, CDT1, DAZAP1, ARHGEF39, GRK6, PTTG1, SNRPB, CDCA5, KIF2C, RAD51, INTS8, CLIC1, SKA1, RECQL4, CCT5, CWC27, CDC45, CCNB1, KIF11, HMGA1, CENPW, CCNF, DHX34, EHMT2, SNRPD1, H2AX, GINS1, PKMYT1, PPIH, ATIC, CCDC137, NPM1, CDC25C, MCM7, PLK1, MYBL2, SLC52A2, CHEK1, MCM10, KIF20A, EXO1, AURKB, FANCD2, ASF1B, NOP56
Column: aging-14-203852-s005.xlsx-LIHC-pretty_label_a
Caption: STAD, and UCEC within the context of genomic coordinates. Detailed data are listed in **Supplementary Table 2**

Genes (30): RPTOR, TCOF1, XRCC5, TSC1, BRAF, TRIP13, WDR62, CCNB1, TUBA1B, UBE2T, RBM15, TRIM28, GSK3B, TP53BP1, COG3, BRD4, UBE2S, MAPK14, TSC2, FN1, TRAIP, GSK3A, ARID1A, TROAP, UBE2C, ATM, UCK2, TONSL, SYK, RPS6
Column: aging-14-203852-s005.xlsx-LIHC-pretty_label_b
Caption: STAD, and UCEC within the context of genomic coordinates. Detailed data are listed in **Supplementary Table 2**

Genes (103): CLSPN, NCAPD2, CHAF1A, CHERP, HDGFL2, ILF3, FUS, CHTF18, DNAJC7, PRKDC, RAD54L, NOP2, HNRNPA2B1, LMNB1, INCENP, NOC2L, HMGXB3, TACC3, DDX54, CENPF, KRI1, ELAVL1, KPNB1, ESPL1, MYBBP1A, CENPE, TCOF1, HCFC1, MCM7, EFTUD2, LYAR, PRRC2A, BMS1, IQGAP3, CAD, CDC25A, SFPQ, RUMY2, SMPD4, ATXN2L, DNMT1, HNRNPD, DDX11, CDT1, BRD4, CEP250, PABPN1, DBF4B, MCM3, BRCA1, POLE, KIF18B, FTSJ3, DNAJC2, HNRNPAB, RBM19, SART1, FEN1, NASP, DHX37, CKAP5, RRP12, BLM, POLQ, LIG1, LETM1, LONP1, PPM1G, LARP1, GEMIN5, PTBP1, EIF5B, POLR1A, MKI67, KIF14, SSRP1, SRRT, KHSRP, PKMYT1, RECQL4, DAZAP1, FANCA, INTS1, TCERG1, KIF4A, RUMY1, HSPA9, CCDC137, HNRNPM, RANGAP1, RBM28, SPAG5, SETD1A, NUCLEOLIN, SAFB, AATF, LAS1L, HGS, REXO1, FBXL19, LMNB2, KIF20A, FOXM1
Column: aging-14-203852-s005.xlsx-LUAD-pretty_label_a
Caption: STAD, and UCEC within the context of genomic coordinates. Detailed data are listed in **Supplementary Table 2**

Genes (8): UBTF, UHRF1, ZNF598, UBE2O, THOP1, TCOF1, NSD2, TONSL
Column: aging-14-203852-s005.xlsx-LUAD-pretty_label_b
Caption: STAD, and UCEC within the context of genomic coordinates. Detailed data are listed in **Supplementary Table 2**

Genes (138): NOLC1, PFAS, SNAPC4, LMNB2, PLCB3, SRRT, PELP1, KIF20A, PASK, SNRNP70, NOP2, REXO1, SF3A2, AARS2, LAS1L, DHX37, SART1, POLR1A, PTBP1, PRKDC, CHD1, MDN1, PDCD11, AKAP8L, DOHH, HARS1, ILF3, SUPT6H, HNRNPUL2, MED1, NOC2L, FUS, BAZ2A, RPTOR, ANKRD11, SRRM2, TBC1D9B, ESPL1, CELF1, KHSRP, CROCC, HNRNPA2B1, TCOF1, HGS, MKI67, GEMIN5, PRRC2C, KDM3B, CLASRP, HARS2, CCNF, SNRNP200, CIT, HDGFL2, DDX41, DHX30, NEURL4, DND1, SFSWAP, RBM14, GPATCH4, POLE, POLR1G, DAZAP1, DOT1L, LIG1, TCERG1, POU2F1, CHD4, RBM10, PRRC2A, HNRNPU, HNRNPM, SPEN, TAF15, ANKHD1, CENPE, TCF3, HUWE1, RRP12, PHRF1, DDX54, IK, HSPA4, MAML1, CHAF1A, CENPF, SYMPK, DDX46, HMGXB3, NSD1, RNF44, HNRNPAB, PCNT, CEP250, PPRC1, MYBBP1A, DBF4B, MTCL2, TARDBP, KLF16, TCHP, ACIN1, SAFB2, KIF4A, SETD1A, SAFB, HNRNPA0, SPAG5, DIAPH1, NUP214, IQGAP3, KIF18B, NUCLEOLIN, EIF3A, BMS1, INTS1, HCFC1, CAD, SLTM, FASN, PABPN1, BRPF1, RBM15, POLR2A, LARP1, SMPD4, CKAP5, AATF, SURF6, KIF14, ATXN2L, DHX34, LMNB1, EWSR1, HSPA9, EP400, GCN1
Column: aging-14-203852-s005.xlsx-LUSC-pretty_label_a
Caption: STAD, and UCEC within the context of genomic coordinates. Detailed data are listed in **Supplementary Table 2**

Genes (16): UBR4, TPR, TRIM41, UBAP2L, ZC3H4, UBE2O, UTP14A, TONSL, USP36, TNRC18, ZNF598, UBTF, UHRF1, ZNF142, TCOF1, ZNF335
Column: aging-14-203852-s005.xlsx-LUSC-pretty_label_b
Caption: STAD, and UCEC within the context of genomic coordinates. Detailed data are listed in **Supplementary Table 2**

Genes (25): NSD1, DHX37, RAD54L2, PPARGC1B, SMG5, LARP1, SART1, SCRIB, TBC1D9B, PHACTR4, KDM5C, IQGAP3, IK, ATAD3A, DNAJC2, LMNB1, HSPA4, CABIN1, TCOF1, LMNB2, DIAPH1, GRK6, SLC35E4, RNF44, RBM10
Column: aging-14-203852-s005.xlsx-OV-pretty_label_a
Caption: STAD, and UCEC within the context of genomic coordinates. Detailed data are listed in **Supplementary Table 2**

Genes (5): TRIM56, TRIM33, TRRAP, TCOF1, TPR
Column: aging-14-203852-s005.xlsx-OV-pretty_label_b
Caption: STAD, and UCEC within the context of genomic coordinates. Detailed data are listed in **Supplementary Table 2**

Genes (10): TCOF1, HNRNPM, CHAF1A, DDX54, HNRNPAB, DAZAP1, KIF18B, CHTF18, PUS1, CFAP73
Column: aging-14-203852-s005.xlsx-STAD-pretty_label_a
Caption: STAD, and UCEC within the context of genomic coordinates. Detailed data are listed in **Supplementary Table 2**

Genes (145): POLE2, RRM2, NCAPH, CEP55, PIMREG, PTTG1, MIS18A, RMI2, PARP2, RNASEH2A, BIRC5, KIF18B, PIF1, CDCA5, SPAG5, MELK, HJURP, SPC25, MTFR2, IQGAP3, NUF2, BRIX1, ARHGAP11A, PKMYT1, RDM1, CCNA2, SUV39H1, MKI67, CDCA4, RECQL4, ERCC6L, NUSAP1, MDC1, LMNB1, FANCD2, DSCC1, NCAPG, E2F2, CENPA, CSE1L, CENPH, ORC1, KIF23, KIF2C, NEIL3, CENPO, OIP5, CDC45, CENPF, GINS1, NOP2, EXO1, CDCA8, PDCD5, DSN1, CDC6, ESPL1, CPSF3, EME1, MCM10, GTSE1, CDKN3, BLM, SKA1, NASP, FANCG, CENPE, PSRC1, KIF11, SNRPD1, CKS2, CTCFL, NDC80, TCOF1, MCM6, DNMT3B, CCNB2, CCDC150, GINS4, PA2G4, RFC5, EXOSC2, GINS2, KIF22, GMNN, CDC25C, CCDC86, CHEK1, LYAR, PPIH, CHEK2, TAF5, CDC7, CIP2A, RUMY2, NCAPD2, MND1, KIF15, BORA, CKAP2L, NABP2, CDC25A, LIG1, TACC3, POLQ, HAUS8, ASF1B, MYBL2, RAD51, PDSS1, AURKA, RUMY4, E2F1, RUMY1, NOP56, DDX39A, MRTO4, FOXM1, KIF20A, HMGB2, KIFC1, RAD54L, CDCA3, CCNB1, SGO1, DEPDC1B, SKA3, RFC4, DNAJC9, PRC1, BUB1B, DKC1, FANCI, CDCA2, CENPN, SPDL1, SNRPB, DBF4B, PLK1, AURKB, CDC20, CDC25B, CCNF, DLGAP5, KIF4A
Column: aging-14-203852-s005.xlsx-UCEC-pretty_label_a
Caption: STAD, and UCEC within the context of genomic coordinates. Detailed data are listed in **Supplementary Table 2**

Genes (24): TRIP13, UBE2T, CCNB1, UBE2S, TPX2, VRK1, ZNF695, PCNA, TIMM50, TONSL, TOMM5, TIMELESS, TTK, UBE2C, TROAP, TCOF1, XRCC3, ZWINT, TOMM40, ZMYND19, TRAIP, TOP2A, WDR62, XRCC2
Column: aging-14-203852-s005.xlsx-UCEC-pretty_label_b
Caption: STAD, and UCEC within the context of genomic coordinates. Detailed data are listed in **Supplementary Table 2**

Paper: PMC8833134
